Paper: PMC3498369
Gene lists read by software from the paper's tables and supplementary files (Rummagene). Names were converted to human gene symbols, whatever the organism studied; row order is not kept.

Column: pone.0048992.s007.doc-0-Human_gene
Caption: We previously identified genes up-regulated in response to VPA (**Table S1**)  In silico human AML gene expression screen investigated for effects on synthetic lethality by RNAi and VPA treatment in C. elegans . (DOC)  Click here for additional data file
Genes (13): IL12RB2 AGPAT4 SMAD3 BAG2 AKT3 EID3 NDRG2 ABCA5 SERPINF1 KCNA3 COCH WDR35 SLC22A15

Column: pone.0048992.s008.doc-0-Gene
Caption: [45], and human orthologs of synthetic lethal interactors identified here were bound by UTX (**Table S2**)  UTX-binding genes from the gene expression, C. elegans and BNML screen. (DOC)  Click here for additional data file
Genes (17): H3-3B PRPSAP2 PAXBP1 CKS2 PPP4R1 ASPH SMARCA1 NCBP1 ERMAP NCOR1 EID3 ATP5F1A KAT6A IL12RB2 TMEM184C WDR35 WDR3
